Paper: PMC4724410
Gene lists read by software from the paper's tables and supplementary files (Rummagene). Names were converted to human gene symbols, whatever the organism studied; row order is not kept.

Column: v1.xml-Table_1-Gene_Symbol-_Human_Mouse_b
Genes (27): CXCL10, CXCL11, GBP1, HSPA1A, HSPA1B, IFI35, IFI44, IFIT1, IFIT2, IFIT3, IFIT5, IFITM1, IFITM3, IFNB1, IRF1, IRF7, IRF9, ISG15, ISG20, MX2, OAS1, OAS2, PLAUR, PSMB9, RSAD2, SP100, TAP1
